Paper: PMC3009973
Gene lists read by software from the paper's tables and supplementary files (Rummagene). Names were converted to human gene symbols, whatever the organism studied; row order is not kept.

Column: 1743-7075-7-88.nxml--Gene_Name_synonyms
Genes (8): SLC2A4, IRS1, PPARGC1A, CBL, AKT3, PRKCA, NFKB1, GH1
